Paper: PMC10784479
Source: Rummagene, which extracts columns of genes from supplementary tables. Genes are given as human symbols even where the study used another organism, and not in the table's order.

Column: 41598_2024_51609_MOESM2_ESM.xlsx-Table_S2-Unnamed_3
Caption: (replication stage 1)14 and 2134 NAFLD cases and 33,433 controls (replication stage 2)15 (Table **S1**)  Supplementary Tables
Genes (50): MMUT CARS1 FUT2 MECOM CYP24A1 GC ABCD4 CUBN SEC23A TMPRSS6 CA1 AKT1 ALPL RER1 DUOX2 TCN1 BCO1 SHROOM3 MUC1 NADSYN1 FERRY3 TRDMT1 FOLR3 DMGDH DCDC1 DGKD IP6K3 SMIM1 AMDHD1 NBPF3 MTHFR NBDY CHPT1 CSTA KCNK9 SLC23A1 TRPM6 CD320 BCAS3 CYP2R1 SELENBP1 CLYBL CASR GCKR RGS14 CYP4F2 TCN2 PPCDC MMAA SLC23A3

Column: 41598_2024_51609_MOESM2_ESM.xlsx-Table_S2-Unnamed_4
Caption: (replication stage 1)14 and 2134 NAFLD cases and 33,433 controls (replication stage 2)15 (Table **S1**)  Supplementary Tables
Genes (49): FOLR3 MMUT SLC23A3 NBPF3 ALPL SEC23A MECOM CA1 NADSYN1 GC SELENBP1 TCN1 CD320 CUBN MMAA AMDHD1 KCNK9 CYP4F2 NBDY BCO1 CARS1 DMGDH GCKR MTHFR SLC23A1 FERRY3 TCN2 DUOX2 MUC1 CASR AKT1 CYP2R1 IP6K3 PPCDC BCAS3 CHPT1 RGS14 TMPRSS6 CLYBL SMIM1 CYP24A1 RER1 DGKD TRPM6 TRDMT1 ABCD4 CSTA FUT2 SHROOM3
